Paper: PMC9258710
Gene lists read by software from the paper's tables and supplementary files (Rummagene). Names were converted to human gene symbols, whatever the organism studied; row order is not kept.

Column: JCMM-26-3659.nxml--Gene
Caption: We performed a chi‐squared test (Table **3**)  Chi‐squared test of gene mutation and immune infiltration scoresBRCA1RBAKZNF462ADGRV1RB1VWFAPOBCSMD1DNAH3KCNA6COL11A1ZNF638AMER1SPOCD1SORBS2ZNF774LTN1KIF3CRANBP6ADCY5CSMD3PKHD1
Genes (22): ADCY5, ADGRV1, AMER1, APOB, BRCA1, COL11A1, CSMD1, CSMD3, DNAH3, KCNA6, KIF3C, LTN1, PKHD1, RANBP6, RB1, RBAK, SORBS2, SPOCD1, VWF, ZNF462, ZNF638, ZNF774
